Paper: PMC5976715
Gene lists read by software from the paper's tables and supplementary files (Rummagene). Names were converted to human gene symbols, whatever the organism studied; row order is not kept.

Column: 41439_2018_9_MOESM1_ESM.xlsx-Sheet1-Unnamed_0
Caption: metabolic myopathy, and myopathy with protein aggregations/rimmed vacuoles (myofibrillar myopathy [MFM] panel; Supplementary Table **S1**)  Supplementary Table S1
Genes (35): TIA1, TRIM32, FLNC, LAMP2, TCAP, VMA21, DNAJB6, LDB3, TNNT1, TPM2, SIL1, EPG5, MEGF10, KBTBD13, ACTA1, TPM3, GNE, TTN, KLHL40, PLEC, CFL2, MYH2, CRYAB, NEB, ORAI1, BAG3, SELENON, DES, PABPN1, MYOT, STIM1, FHL1, MATR3, VCP, RBCK1
